Paper: PMC6856652
Gene lists read by software from the paper's tables and supplementary files (Rummagene). Names were converted to human gene symbols, whatever the organism studied; row order is not kept.

Column: fimmu-10-02531.nxml--Genes_to_be_amplified
Caption: 2−ΔΔct method and are expressed as fold changes. The PCR primers are shown in **Table 1**  The PCR primers used in this studyATMMRE11RAD50NBNCHEK2TP53GAPDH
Genes (7): TP53, NBN, RAD50, ATM, CHEK2, GAPDH, MRE11
